Gene lists read by software from the paper's tables and supplementary files (Rummagene). Names were converted to human gene symbols, whatever the organism studied; row order is not kept.

Genes (27): ABL1 ALK APC BRAF BRCA1 BRCA2 CD274 CHEK2 EGFR ERBB2 IDH1 IDH2 IFNL3 KIT MET MLH1 MSH2 MSH6 NRAS PDGFRA PIK3CA PMS2 PTEN RET ROS1 TERT TP53
Column: biomedicines-12-02454.nxml-Table_1-Genes

Genes (19): ABL1 ALK BRAF BRCA1 BRCA2 CD274 CHEK2 EGFR ERBB2 KIT MET MLH1 MSH6 PDGFRA PIK3CA PMS2 ROS1 TERT TP53
Column: biomedicines-12-02454.nxml-Table_2-Pathway

Genes (7): APC BRAF BRCA2 CHEK2 MSH2 MSH6 TP53
Column: biomedicines-12-02454.nxml-Table_3-Gene

Paper: PMC11592371
